Source: Rummagene, which extracts columns of genes from supplementary tables. Genes are given as human symbols even where the study used another organism, and not in the table's order.

Genes (40): ALS2CL APBA3 CREB3L4 DIRAS2 IDS IFNK JADE3 KRAS MAP2K5 MAPK10 MAPK8IP3 MINDY3 MTHFD1L NARS2 NEK11 NRF1 NRK NUFIP1 OXSR1 PANK4 PIK3R4 PITPNM1 PLOD3 PLXNB3 PPP2R5B RYBP SLC7A14 SORBS3 SOX4 STUB1 TBX5 TDG TGFB2 TMEM165 WT1 ZBTB17 ZNF140 ZNF146 ZNF554 ZNF704
Column: 12864_2024_10508_MOESM4_ESM.xlsx-Sheet1-Unnamed_684

Genes (38): APH1A DEAF1 DIRAS3 IFIH1 JAG1 KSR1 MAP2K6 MAPK15 MAPK9 MINDY4 MTIF2 NAV2 NEK2 NRIP1 NSF NUP153 PANK2 PAPOLA PIKFYVE PITPNM2 PLSCR1 PLXNC1 PPP2R5D SALL1 SLC7A2 SP1 SPAG8 SUPT4H1 TCF12 TDP1 TGFB3 TMEM175 XPA ZBTB24 ZNF146 ZNF148 ZNF566 ZNF711
Column: 12864_2024_10508_MOESM4_ESM.xlsx-Sheet1-Unnamed_685

Genes (39): APOA2 DIS3L2 E2F1 IHH ITGA7 JMJD6 KSR2 MAP3K1 MAPK3 MAPKAPK2 MINK1 MTOR NAV3 NEK3 NSD1 NT5C2 NUP35 PAPOLG PASK PIM2 PIWIL1 PMS1 POLE PPP2R5E SALL2 SLC7A3 SPATA32 SREBF1 SUPT5H TCF15 TEAD1 TGFBI TMEM266 XRCC6 ZBTB25 ZNF148 ZNF174 ZNF567 ZNF713
Column: 12864_2024_10508_MOESM4_ESM.xlsx-Sheet1-Unnamed_686

Genes (39): APOC2 DLD E2F8 IKZF4 ITGB1BP1 KAT6B KTI12 MAP3K11 MAPK4 MARCKS MIPEP MTPAP NAXD NEK5 NSD2 NTRK1 OAT PAPSS1 PDK1 PIM3 PJA2 PMS2 POLR2I PPP3CA SALL3 SLC7A4 SPEF1 STAT6 SUPV3L1 TCF21 TEAD4 TGFBR1 TMEM37 XRN2 ZBTB32 ZNF174 ZNF182 ZNF568 ZNF75D
Column: 12864_2024_10508_MOESM4_ESM.xlsx-Sheet1-Unnamed_687

Genes (39): APOC4 DLK1 EGR2 IKZF5 JCHAIN KCMF1 KYAT1 MAP3K13 MAPK6 MARK1 MKNK1 MTRR NEK1 NEK6 NTRK2 NUCKS1 OIP5 PAPSS2 PHKG1 PIP4K2A PKD1 PMVK POLR2K PPP3R1 SAP18 SLC7A5 SPTA1 SYT5 TBR1 TCF23 TERF1 TGFBR2 TMEM38A YAP1 ZBTB39 ZNF182 ZNF189 ZNF572 ZNF764
Column: 12864_2024_10508_MOESM4_ESM.xlsx-Sheet1-Unnamed_688

Genes (39): ARFGAP2 DMC1 ELK4 IL1A KATNB1 KCNA4 KYAT3 MAP3K14 MAPK7 MARK2 MKNK2 MUSK NEK10 NEK7 NTRK3 NUP35 OLFML2A PARP1 PI4KA PIP4K2B PKD2 PNCK POLR3K PPP4R1 SAP30 SLC7A7 SPTBN4 TAF12 TBX1 TCF3 TFAP2A TGFBR3 TMEM38B YBX3 ZBTB48 ZNF189 ZNF2 ZNF577 ZNF770
Column: 12864_2024_10508_MOESM4_ESM.xlsx-Sheet1-Unnamed_689

Genes (40): ARHGAP35 DMD ESRRA ILKAP KBTBD13 KCND2 KYNU LONP2 MAP3K15 MAPK8 MARK4 MKRN1 MYH1 NEK11 NEK8 NUAK1 OGG1 OLFML2B PARS2 PI4KB PIP4K2C PKN2 POMGNT1 PPIP5K1 PPP4R2 SAP30L SLC7A8 TAF6L TAGLN TBX2 TCF4 TFAP2B TGFBRAP1 TMEM63A YY1 ZBTB7B ZNF2 ZNF202 ZNF583 ZNF771
Column: 12864_2024_10508_MOESM4_ESM.xlsx-Sheet1-Unnamed_690

Genes (40): ARHGAP39 DMRT1 ETV7 HACL2 KCNIP1 KCTD2 LARS2 LPIN1 MAP3K19 MAPK9 MAST1 MKRN3 MYH11 NEK2 NEK9 NUAK2 OGT OLIG2 PBK PIGG PIP5K1A PKN3 PPARG PPIP5K2 PPP4R3A SATB1 SLC7A9 TARBP2 TBC1D21 TBX6 TCF7L1 TFAP2C THBS1 TMEM63B ZBTB10 ZGPAT ZNF202 ZNF217 ZNF629 ZNF777
Column: 12864_2024_10508_MOESM4_ESM.xlsx-Sheet1-Unnamed_691

Genes (40): ARHGEF1 DMRT2 FEZF2 IMPA1 KCNIP3 LATS2 LCK LPIN2 MAP3K2 MAPKAPK2 MAST2 MLKL MYH14 NEK3 NIM1K NUBP1 OLIG1 OPTN PC PIK3R6 PIP5K1B PKP2 PPP4R4 PRKAA2 RAB4B SATB2 SLC8A1 TBCD TCF7 TCF7L2 TERF2 TFAP2D THBS4 TMEM63C ZBTB11 ZIC1 ZNF217 ZNF24 ZNF630 ZNF782
Column: 12864_2024_10508_MOESM4_ESM.xlsx-Sheet1-Unnamed_692

Genes (40): ARHGEF15 DMRT3 FOXA1 IMPDH1 KCNIP4 LETM1 LHX4 LPIN3 MAP3K20 MARK1 MAST3 MMD2 MYH15 NEK5 NKIRAS1 NUBPL OLIG2 P2RX4 PCCA PIM1 PIP5K1C PLA2R1 PPP6R2 PRKACA RAG1 SCAI SLC8A2 TBCE TCFL5 TEAD3 TFAP2E TFAP4 THPO TOMM20 ZBTB16 ZNF134 ZNF24 ZNF25 ZNF639 ZNF79
Column: 12864_2024_10508_MOESM4_ESM.xlsx-Sheet1-Unnamed_693

Genes (40): AZIN2 DMRTA1 FOXA3 ING1 KDM1B LGALS8 LIG1 LPL MAP3K21 MARK2 MASTL MME MYH2 NEK6 NKIRAS2 NVL OLIG3 P2RX7 PDE10A PIP5KL1 PKLR PLCB1 PPP6R3 PRKACB RAG2 SDR16C5 SLC8A3 TEAD1 TFAP4 TFCP2L1 TIGIT TOMM20L TOR1A TP53I3 ZBTB18 ZNF143 ZNF25 ZNF260 ZNF641 ZNF792
Column: 12864_2024_10508_MOESM4_ESM.xlsx-Sheet1-Unnamed_694

Genes (40): B3GAT3 DMRTA2 FOXC2 ING2 KDM2A LIG3 LIMA1 LRRC30 MAP3K3 MARK4 MAT1A MMEL1 MYH7 NEK7 NLK OAS2 ONECUT1 P4HA1 PDE2A PKDCC PKN1 PLCE1 PRDX3 PRKAG1 RARG SERTAD2 SLC8B1 TEAD4 TFDP1 TFDP2 TIMP1 TPCN1 TPI1 TPM1 ZBTB2 ZNF165 ZNF260 ZNF263 ZNF644 ZNF81
Column: 12864_2024_10508_MOESM4_ESM.xlsx-Sheet1-Unnamed_695

Genes (39): BCL10 DNA2 FOXJ2 INPP1 KDM3A LMAN1L LRRC39 MAP3K4 MAST1 MAT2A MMP11 MYH7B NEK8 NME1 OBSCN ONECUT2 PACSIN2 PDE4B PKMYT1 PLCG1 PLK1 PREB PRKAG2 RNF125 SETD3 SLC9A1 TERF1 TFE3 THAP11 TIRAP TPCN2 TPPP2 TSSK4 ZBTB20 ZNF175 ZNF263 ZNF277 ZNF648 ZNF84
Column: 12864_2024_10508_MOESM4_ESM.xlsx-Sheet1-Unnamed_696

Genes (39): BRCC3 DNAH10 FOXK2 INSM1 KDM4B LMTK2 LRRC40 MAP3K7 MAST2 MAT2B MMP13 MYH9 NEK9 NME2 ODAD3 OLA1 ONECUT3 PACSIN3 PDE4D PKN2 PLCG2 PLXNA3 PREX1 PRKAG3 RNF167 SFMBT1 SLC9A2 TERF2IP TFEB TLN1 TPX2 TRPA1 TWIST1 ZBTB26 ZNF18 ZNF277 ZNF280C ZNF652 ZSCAN20
Column: 12864_2024_10508_MOESM4_ESM.xlsx-Sheet1-Unnamed_697

Genes (40): BST2 CCDC88A DNAH11 FOXS1 INSM2 KDM4C LOX LRRIQ4 MAP3K8 MAST3 MBOAT1 MMP15 MYLK NIM1K NME4 OPA1 ORC1 PADI2 PDGFRA PKN3 PLEK PLXND1 PREX2 PRKCA RNF24 SFMBT2 SLC9A3 TERT TFEC TLR2 TRIM32 TRPC1 UBA3 UHRF1 ZBTB3 ZNF197 ZNF280C ZNF280D ZNF655 ZSCAN29
Column: 12864_2024_10508_MOESM4_ESM.xlsx-Sheet1-Unnamed_698

Genes (40): ACTN4 BYSL CCL21 DNAH12 GATA1 IQGAP1 KDM5A LRRK2 M6PR MAP3K9 MASTL MBOAT2 MMP16 MYLK2 NKIRAS1 NME6 ORC1 ORC2 PADI3 PDGFRB PLG PLK2 PNPT1 PRKAG2 PRKCB RNF4 SFR1 SLC9A4 TET1 TGIF1 TLR4 TRPC3 TUBGCP6 UBA5 USF2 ZBTB33 ZNF213 ZNF280D ZNF281 ZNF662
Column: 12864_2024_10508_MOESM4_ESM.xlsx-Sheet1-Unnamed_699

Genes (40): ASCL4 CCAR2 CCL22 DNAH17 GFI1B IREB2 KDM5B LSG1 MAP4K2 MARCKSL1 MAT1A MCAT MMP17 MYLK4 NKIRAS2 NME7 ORC3 P2RX1 PADI4 PDIK1L PLK3 PLSCR4 POLD4 PRKAG3 PRKCD RNF7 SIM1 SLC9A6 TET3 THAP1 TNFSF11 TRPC4 TULP1 USF1 ZBTB1 ZBTB34 ZNF219 ZNF281 ZNF287 ZNF664
Column: 12864_2024_10508_MOESM4_ESM.xlsx-Sheet1-Unnamed_700

Genes (40): ATF2 CCL25 DNAH3 GMEB1 ISCA2 KDM5C LTA4H MAP4K3 MAT2A MCPH1 MED1 MMP19 MYO10 NLK NMNAT1 ODAD3 ORC4 P2RX3 PAFAH1B1 PDK2 PLXNA1 PML POLE PRKAR1A PRKCE RNPEP SIM2 SLC9A7 TFAP2A THRA TNFSF13 TRPC5 USF2 USH1C ZBTB14 ZBTB37 ZNF23 ZNF287 ZNF317 ZNF667
Column: 12864_2024_10508_MOESM4_ESM.xlsx-Sheet1-Unnamed_701

Genes (39): ATOH7 CCDC88A CCL26 DNAH5 HAND1 ISL1 KDM7A LTF MAP4K4 MBD1 MDM2 MLC1 MMP2 MYO16 NME1 NMNAT3 ORC5 P2RX4 PAICS PDK3 PLXNA2 PMS1 POLH PRKAR1B PRKCH RNPEPL1 SIN3A SLC9A9 TFAP2B THRAP3 TNFSF13B TRPC6 VAPA ZBTB17 ZBTB38 ZNF232 ZNF317 ZNF335 ZNF668
Column: 12864_2024_10508_MOESM4_ESM.xlsx-Sheet1-Unnamed_702

Genes (40): BCL6B CCNA2 CCNT1 DNAH6 HES2 ISL2 KEL LVRN MAP4K5 MBD2 MECOM MMP12 MMP20 MYO19 NME2 NMUR2 OSR1 P2RX5 PAK2 PDK4 PLXNA4 POLB POLK PRKAR2A PRKCI S100A13 SIRT1 SLC9B2 TFAP2C THRB TNFSF14 TRPC7 VBP1 YWHAH ZBTB24 ZBTB43 ZNF239 ZNF335 ZNF33B ZNF683
Column: 12864_2024_10508_MOESM4_ESM.xlsx-Sheet1-Unnamed_703

Genes (40): CALCOCO1 CCNO CCNT2 DNAH7 HES3 ITGA1 KIAA0753 LYPLAL1 MAPK1 MBD3 MELK MMP24 MS4A1 MYO1A NME4 NPR1 OSR2 P2RX6 PANK3 PDPK1 PLXNB1 POLG POLR2A PRKAR2B PRKCQ S100A6 SIRT7 SLC9C1 TFAP2D TIPARP TNFSF18 TRPM1 VPS16 ZBTB1 ZBTB25 ZBTB46 ZNF3 ZNF33B ZNF366 ZNF704
Column: 12864_2024_10508_MOESM4_ESM.xlsx-Sheet1-Unnamed_704

Genes (40): CC2D1A CCNT1 CD70 DNAH9 HES7 ITGA11 KIFC1 LYZL4 MAPK10 MCCC1 MERTK MMP25 MTHFR MYO1B NME6 NPR2 OTP P2RX7 PAPSS1 PDXK PLXNB3 POLR2C POT1 PRKCB PRKCZ S100A8 SIX1 SLCO1A2 TFAP2E TLX1 TNFSF4 TRPM2 WASF1 ZBTB32 ZBTB47 ZBTB7B ZNF300 ZNF366 ZNF367 ZNF711
Column: 12864_2024_10508_MOESM4_ESM.xlsx-Sheet1-Unnamed_705

Genes (39): CCNT2 CDC20 CDX2 DNAJA1 HIF3A ITGA2 KIT LYZL6 MAPK15 MCM2 MET MMP27 MUTYH MYO1C NME7 NRK OTUD7A PAICS PARK7 PEAK1 PLXNC1 POLR2F POU4F1 PRKCD PRKD1 S100G SIX2 SLCO1B3 TFCP2L1 TLX2 TNFSF8 TRPM3 YWHAH ZBTB39 ZBTB49 ZNF319 ZNF367 ZNF408 ZNF713
Column: 12864_2024_10508_MOESM4_ESM.xlsx-Sheet1-Unnamed_706

Genes (38): CDC20 CDK5R1 CEBPE DNAJA2 HNF4A ITGAD KMT2A MACROD1 MAPK3 MCM3 MMP28 MYO1D MYO1F NMNAT1 NSF NTMT2 OTX1 PAK2 PARP1 PFKFB1 PMS1 POLR2K PPARA PRKCE PRKDC SCO2 SIX3 SLCO1C1 TFDP2 TLX3 TNN TRPM6 ZBTB48 ZBTB5 ZNF322 ZNF408 ZNF41 ZNF75D
Column: 12864_2024_10508_MOESM4_ESM.xlsx-Sheet1-Unnamed_707

Genes (37): CDC37 CDK5R2 CREB3 DNAJA3 HOXA11 ITGAE KMT2B MACROD2 MAPK4 MCM4 METTL13 MMP7 MYO1E NCLN NMNAT3 NT5C2 OTX2 PAK3 PBLD PFKFB2 PMS2 POLR3F PPARGC1A PRKG1 SETDB1 SIX4 SLCO2A1 TFE3 TNR TP63 TRPM7 ZBTB6 ZBTB7B ZNF333 ZNF41 ZNF410 ZNF764
Column: 12864_2024_10508_MOESM4_ESM.xlsx-Sheet1-Unnamed_708

Genes (38): CDK5R1 CDKN1A CREB3L4 DNAJC21 HOXA4 ITGAL KMT2C MALT1 MAPK6 MCM6 METTL14 MMP8 MYO1G NF2 NMUR2 NTRK1 OVOL2 PAK4 PC PFKFB3 PMVK POLR3K PPEF2 PRKG2 PRKRIP1 SF1 SIX6 SLCO2B1 TFEB TNXB TP73 TRPM8 ZBTB7A ZGPAT ZNF34 ZNF410 ZNF423 ZNF770
Column: 12864_2024_10508_MOESM4_ESM.xlsx-Sheet1-Unnamed_709

Genes (38): CDK5R2 CERS1 DEAF1 DNAJC27 HOXA7 ITGAM KMT2E MAN1A1 MAPK7 MCM8 METTL15 MMP9 MYO1H NISCH NOS1 NTRK2 PAK5 PALB2 PCBD1 PFKFB4 PNCK POMK PPIB PRKX PRL SF3A3 SKIL SLCO3A1 TFEC TOLLIP TRIM24 TRPV1 ZBTB7C ZIC1 ZNF354A ZNF423 ZNF438 ZNF771
Column: 12864_2024_10508_MOESM4_ESM.xlsx-Sheet1-Unnamed_710

Genes (38): CDKN1A CHML DNER E2F1 HOXB3 ITGB1BP2 KMT5B MAN1A2 MAPK8 MCM9 METTL21A MSL2 MYO3B NOC2L NOS2 NTRK3 PAK6 PARP1 PCSK1 PFKL PNPLA3 PPME1 PRKAA1 PRP4K PRSS22 SIRT3 SKOR1 SLCO4A1 TGIF1 TRADD TRPS1 TRPV2 ZBTB8A ZNF134 ZNF358 ZNF438 ZNF445 ZNF777
Column: 12864_2024_10508_MOESM4_ESM.xlsx-Sheet1-Unnamed_711

Genes (38): CDKN1B CLPS DNM1 E2F8 HOXB7 ITGB2 L3MBTL2 MAN1C1 MAPK9 MCMDC2 METTL21C MSL3 MYO5A NPR1 NUAK1 PAN3 PARP2 PAX1 PDCD6IP PFKM POPDC2 PPP1CC PRKAB1 PRPS1 PRSS36 SKOR2 SLCO4C1 SLU7 THAP1 TRAF1 TRPV3 TWIST2 ZC3H8 ZNF143 ZNF362 ZNF445 ZNF467 ZNF782
Column: 12864_2024_10508_MOESM4_ESM.xlsx-Sheet1-Unnamed_712

Genes (39): CDKN2D CLPSL2 DNM1L EGR2 HOXC10 ITK L3MBTL3 LONP2 MAN2A1 MAPKAPK2 ME1 METTL22 MTM1 MYO5B NPR2 NUAK2 PANK1 PAX2 PCOLCE PDE2A PFKP PPIP5K1 PPP1R12A PRKD2 PRSS8 PSKH1 SLC30A9 SLCO5A1 SNRPC THAP9 TRAF4 TRPV4 UBP1 ZEB1 ZNF165 ZNF382 ZNF467 ZNF483 ZNF79
Column: 12864_2024_10508_MOESM4_ESM.xlsx-Sheet1-Unnamed_713

Genes (39): CHML CNTF DNM3 EHMT2 HOXC12 ITPK1 LACC1 LPAR4 MAN2A2 MARK1 ME2 METTL25 MTMR3 MYO5C NRK NUBP1 PANK3 PAX3 PDGFA PEX1 PGD PPIP5K2 PPP1R12B PRKD3 PSD PSMC1 SLCO6A1 SMAD1 SUOX THRA TRAF5 TSPO2 UBTF ZFAT ZNF175 ZNF483 ZNF484 ZNF526 ZNF792
Column: 12864_2024_10508_MOESM4_ESM.xlsx-Sheet1-Unnamed_714

Genes (39): CIB1 CTSH DNMT1 ELK4 HOXC13 ITSN1 LACTB2 LRRK1 MAN2B1 MARK2 MECP2 METTL27 MTMR4 MYO6 NSF NUBPL PANK4 PAX4 PDGFC PEX6 PGK1 PPP1R16B PRKAA2 PSD2 PSMC2 PTDSS2 SMAD2 SNAP25 SUPT4H1 THRAP3 TRAK1 TSPOAP1 UBTFL1 ZFHX2 ZNF18 ZNF484 ZNF496 ZNF565 ZNF81
Column: 12864_2024_10508_MOESM4_ESM.xlsx-Sheet1-Unnamed_715

Genes (39): CLPS CX3CL1 DNMT3A ESRRA HOXC6 ITSN2 LANCL1 LRRK2 MAN2B2 MARK4 MELK METTL2A MTOR MYO7A NT5C2 NVL PAPOLA PAX5 PDGFRA PGK2 PHAX PPP1R35 PRKACA PSD3 PSMC6 PTGES3 SMAD3 SPNS1 TCEA1 THRB TRDN TTYH2 UNCX ZFHX3 ZNF197 ZNF496 ZNF510 ZNF575 ZNF84
Column: 12864_2024_10508_MOESM4_ESM.xlsx-Sheet1-Unnamed_716

Genes (39): CLPSL2 CYTH3 DNMT3B ETV7 HOXC8 JADE2 LAP3 LSG1 MAN2C1 MAST1 MERTK METTL3 MUL1 MYO7B NTRK1 OAS2 PAPOLG PAX6 PDIA3 PGS1 PIM1 PPP1R36 PRKACB PSENEN PSTK PTK2B SMAD4 SPNS2 TCEA3 TINF2 TRH TTYH3 UQCRB ZFP1 ZNF213 ZNF510 ZNF513 ZNF623 ZSCAN20
Column: 12864_2024_10508_MOESM4_ESM.xlsx-Sheet1-Unnamed_717

Genes (39): CNPPD1 DENND4B DNMT3L FEZF2 HOXD11 JADE3 LASP1 LYN MANBA MAST2 MET METTL4 MUSK MYO9A NTRK2 OBSCN PAPSS1 PAX7 PDK2 PHGDH PLK1 PPP1R3A PRKAG1 PSMC3IP PTK2 PXK SMAD5 SPNS3 TDP2 TIPARP TRIM25 TUSC3 USF3 ZFP14 ZNF219 ZNF513 ZNF516 ZNF691 ZSCAN29
Column: 12864_2024_10508_MOESM4_ESM.xlsx-Sheet1-Unnamed_718

Genes (39): ASCL4 CST11 DEPDC5 DNPEP FOXA1 HOXD12 JAG1 LCP1 MAG MANEA MAST3 METTL5 MFHAS1 MYCBP2 MYO9B NTRK3 OLA1 PAPSS2 PAX9 PDXK PHKG2 PPP1R3B PPP1R42 PRKAG2 PSMD1 PTK7 RAF1 SMARCA4 STARD5 THAP11 TLX1 TRIM37 UCP2 VAX1 ZFP37 ZNF23 ZNF516 ZNF518A ZNF692
Column: 12864_2024_10508_MOESM4_ESM.xlsx-Sheet1-Unnamed_719

Genes (39): ATF2 CST7 DGKQ DNTT FOXA3 HOXD13 JMJD6 LDLR MAK MASP1 MASTL METTL6 MFN1 MYLIP N4BP2 NUAK1 OPA1 PARS2 PAXBP1 PDXP PI4K2A PPP1R3C PRKAG3 PRMT7 PSMD14 PTPA RET SMARCB1 STRA6 TLX2 TRAF6 TRPC1 UCP3 VAX2 ZFP62 ZNF232 ZNF518A ZNF518B ZNF7
Column: 12864_2024_10508_MOESM4_ESM.xlsx-Sheet1-Unnamed_720

Genes (39): ATMIN CST8 DIS3 DPEP1 FOXC2 HSF1 KAT6B LECT2 MAOA MASP2 MAT1A METTL8 MFN2 MYLK NADSYN1 NUAK2 ORC1 PBK PBRM1 PEAK1 PI4K2B PPP1R3E PRKAR1A PSMD3 PSME4 PYGL RIPK3 SMYD1 SV2A TLX3 TRAF7 TSHB UNC80 VDR ZFP92 ZNF239 ZNF518B ZNF521 ZNF76
Column: 12864_2024_10508_MOESM4_ESM.xlsx-Sheet1-Unnamed_721

Genes (39): ATOH7 CSTL1 DNAJB1 DPF1 FOXJ2 JUNB KCMF1 LFNG MAOB MAT2A MBTPS1 METTL9 MICAL3 MYLK2 NARS2 NUBP1 P2RX1 PBX3 PC PECAM1 PIF1 PPP1R3F PRKAR1B PSMD6 PTPN2 QRSL1 RNASEL SNAI1 SV2B TP53BP1 TRIM31 TSLP VDAC3 VEZF1 ZIC2 ZNF3 ZNF521 ZNF536 ZNF786
Column: 12864_2024_10508_MOESM4_ESM.xlsx-Sheet1-Unnamed_722

Genes (39): BCL6B CTSH DNAJB4 DPF2 FOXK2 KCNA4 KLF1 LHX1 MAP2K2 MBTPS2 MCCC1 MEX3C MINK1 MYLK4 NAV2 NUBPL P2RX3 PBX4 PCCA PEF1 PIK3C2A PPP1R3G PRKAR2A PSME2 RAD17 RAD23A RNGTT SNAI2 SVOPL TP63 TRIM32 TSPOAP1 VSX2 XPR1 ZIC3 ZNF300 ZNF536 ZNF554 ZNF821
Column: 12864_2024_10508_MOESM4_ESM.xlsx-Sheet1-Unnamed_723

Genes (38): BNC1 CYTH3 DNAJC24 DPF3 FOXS1 KCND2 LHX2 LHX8 MAP2K3 MCM2 MFNG MKKS MYO3B NAV3 NVL P2RX4 PCBP1 PCK1 PEX14 PIK3C2B PPP1R9B PRKAR2B PSME3 RAD50 RCC1 SCYL1 SOX1 TBPL1 TP73 TRIM35 TUB WBP2 ZACN ZIC5 ZNF319 ZNF554 ZNF566 ZNF853
Column: 12864_2024_10508_MOESM4_ESM.xlsx-Sheet1-Unnamed_724

Genes (37): CC2D1A DENND4B DPH3 EVI5L GATA1 KCNIP1 LHX4 MAP2K4 MCM3 MGAT3 MKNK1 MYSM1 NAXD OAS2 P2RX5 PCBP3 PCK2 PEX7 PIK3C2G PPP2R5A PRKCA PSMF1 RAD51 RELL2 SELENOO SOX10 TCIRG1 TRIM24 TRIM39 TULP3 WDR48 ZDHHC13 ZKSCAN5 ZNF322 ZNF566 ZNF567 ZSCAN10
Column: 12864_2024_10508_MOESM4_ESM.xlsx-Sheet1-Unnamed_725

Genes (37): CDX2 DEPDC5 DPH6 FARP2 GFI1B HEMK2 KCNIP3 LHX5 MAP2K5 MCM4 MGAT4C MKNK2 NEK1 OBSCN P2RX6 PDCD5 PDGFRA PFKFB1 PIK3C3 PPP3CA PRKCB PSPN RAD51B RICTOR SHPK SOX11 TIMM17B TRIM46 TRPS1 TYK2 WIZ ZDHHC17 ZKSCAN7 ZNF333 ZNF567 ZNF568 ZSCAN25
Column: 12864_2024_10508_MOESM4_ESM.xlsx-Sheet1-Unnamed_726

Genes (37): ABCB10 CEBPE DGKQ DPYD FGF10 GMEB1 KCNIP4 LHX6 MAP2K6 MCM6 MGAT4D MLH1 NAA40 NEK10 OLA1 P2RX7 PDGFRB PDS5B PFKL PIK3CA PPP3CB PRKCD PTH RAD51D RIPK3 SIK2 SOX12 TIMM22 TRIM50 TSN TYROBP WT1 ZNF112 ZNF34 ZNF568 ZNF572 ZSCAN30
Column: 12864_2024_10508_MOESM4_ESM.xlsx-Sheet1-Unnamed_727

Genes (37): ABCB6 CREB3 DIS3 DRD1 FGF17 GTF2A1 KDM1B LHX9 MAP3K1 MCM8 MDP1 MGAT5 MLKL NAA50 NEK11 OPA1 PAICS PDIK1L PDX1 PFKM PIK3CB PPP3R1 PRKCE PTHLH RAD54B RNASEL SKP2 SOX13 TIMM29 TRIM59 TSNAX UBXN2A XPA ZNF12 ZNF354A ZNF572 ZNF577
Column: 12864_2024_10508_MOESM4_ESM.xlsx-Sheet1-Unnamed_728

Genes (37): ABCB8 CREB3L4 DMPK DRD2 FGF21 HAND1 KDM2A LIAS MAP3K11 MCM9 MEP1A MGAT5B MMACHC NAA60 NEK2 ORC1 PAK2 PDK2 PER1 PFKP PIK3CD PPP6R2 PRKCH PTN RAD54L RPL23A SOSTDC1 SOX14 TMC1 TRIM7 TWIST2 UCHL1 XRCC6 ZNF140 ZNF358 ZNF577 ZNF583
Column: 12864_2024_10508_MOESM4_ESM.xlsx-Sheet1-Unnamed_729

Genes (37): ABCC10 CREBL2 DRD5 EVI5L FLRT3 HES2 KDM3A LIG3 MAP3K13 MCMDC2 MEP1B MGMT MOCS2 NAALAD2 NEK3 P2RX1 PAK3 PDK3 PER2 PGAM2 PIK3CG PPP6R3 PRKCI PTPA RARS2 RUVBL2 SOX17 STK16 TMC2 TRIM71 UBP1 UNC93B1 XRN2 ZNF146 ZNF362 ZNF583 ZNF629
Column: 12864_2024_10508_MOESM4_ESM.xlsx-Sheet1-Unnamed_730

Genes (38): ABCC3 DEAF1 DRP2 FAF2 GAS6 HES3 KDM4B LIMCH1 LONP2 MAP3K14 MELK MEST MGRN1 MORC2 NAPSA NEK5 P2RX3 PAK4 PDK4 PGBD2 PGR PIK3R4 PRDM1 PRKCQ PTPN3 RBKS S1PR2 SOX2 STK25 TMC3 TUT1 UBTF USP20 YAP1 ZNF148 ZNF382 ZNF629 ZNF630
Column: 12864_2024_10508_MOESM4_ESM.xlsx-Sheet1-Unnamed_731

Genes (39): ANO9 DSC1 E2F1 FARP2 GDF5 HES7 KDM4C LIMD1 LRRK1 MADD MAP3K15 MERTK METAP1 MGST2 MRAS NCCRP1 NEK6 P2RX4 PAK5 PDPK1 PGR PGRMC1 PIKFYVE PRDM12 PRKCZ PTTG1 RECQL5 SEC61A2 SOX21 STK38 TMC5 UBA5 UBTFL1 USP4 YBX3 ZNF174 ZNF526 ZNF630 ZNF639
Column: 12864_2024_10508_MOESM4_ESM.xlsx-Sheet1-Unnamed_732

Genes (38): AQP3 DSG2 E2F8 GAPDH GDI1 HIF3A KDM5A LIMS1 LRRK2 MAFG MAP3K19 MET METAP1D MGST3 MRPL39 NCOA3 NEK7 P2RX5 PAK6 PDXK PHC2 PIM2 PRDM4 PRKD1 PURA RFC1 SHC1 SOX3 STK38L TMC7 UHRF1 UNCX UTRN YY1 ZNF182 ZNF565 ZNF639 ZNF641
Column: 12864_2024_10508_MOESM4_ESM.xlsx-Sheet1-Unnamed_733

Genes (39): ASIC3 DSG3 EGR2 GAS6 GH1 HNF4A KDM5B LIMS2 LSG1 MAP3K2 MEIS3 METAP2 MFHAS1 MIB1 MSH2 NCSTN NEK8 P2RX6 PAN3 PEAK1 PHC3 PHYKPL PIM3 PRDX3 PRKDC PYY RFC2 SIRT6 SOX30 TAOK2 TMCO1 UPF1 USP22 UTS2 ZBTB10 ZNF189 ZNF575 ZNF641 ZNF644
Column: 12864_2024_10508_MOESM4_ESM.xlsx-Sheet1-Unnamed_734

Genes (38): ATP13A2 DSG4 ELK4 GDI1 GMFG HOXA11 KDM5C LIN28A LYN MAP3K20 MEOX2 MFN1 MID1 MSH3 NEDD4 NEK9 P2RX7 PANK1 PFKFB1 PHOX2B PICK1 PIP4K2A PRDX6 PRKG1 PZP RFC4 SLC9D1 SOX5 TERF2 UPF2 UQCC5 USP33 UTS2B ZBTB11 ZNF2 ZNF623 ZNF644 ZNF648
Column: 12864_2024_10508_MOESM4_ESM.xlsx-Sheet1-Unnamed_735

Genes (38): ATP1A3 DST ESRRA GLMN GMIP HOXA4 KDM7A LIN28B MAK MAP3K21 MFN2 MID2 MNT MSH6 NEDD4L NIM1K PAICS PANK3 PFKFB2 PHTF1 PIK3AP1 PIP4K2B PREB PRKG2 QRFP RFC5 SNX3 SOX6 TGFBR3L TMED10 USF3 USP5 VAV2 ZBTB16 ZNF202 ZNF648 ZNF652 ZNF691
Column: 12864_2024_10508_MOESM4_ESM.xlsx-Sheet1-Unnamed_736

Genes (38): ATP2A2 DSTYK ETV7 GMIP GNRH1 HOXA7 KEL LIPC MAOA MAP3K3 MGAM MINK1 MTG1 MXD3 NEK1 NKIRAS1 PAK2 PANK4 PFKFB3 PHTF2 PIK3CG PIP4K2C PRKACA PRKX RAB27A RFK SORT1 SOX7 TMEM144 TNK1 VAX1 VCAM1 XAF1 ZBTB18 ZNF217 ZNF652 ZNF655 ZNF692
Column: 12864_2024_10508_MOESM4_ESM.xlsx-Sheet1-Unnamed_737

Genes (39): ATP6V0C DTNA FEZF2 GPHA2 GPRC5B HOXB3 KIAA0753 LIPG MAOB MAP3K4 MGAM2 MKKS MKNK1 MTG2 MYF6 NEK10 NKIRAS2 PAK3 PAPOLA PFKFB4 PIAS2 PIP4K2A PIP5K1A PRKACB PRP4K RAB27B RHOBTB3 SOX9 SPARC TMEM150C TSSK1B VAX2 VCP XYLT2 ZBTB2 ZNF24 ZNF655 ZNF662 ZNF7
Column: 12864_2024_10508_MOESM4_ESM.xlsx-Sheet1-Unnamed_738

Genes (39): ATP6V0D1 DTNB FOXA1 GPRC5B GUCA1A HOXB7 KIFC1 LIPH MAP2K2 MAP3K7 MGLL MKNK1 MKNK2 MTHFD1 NEK11 NEUROD4 NLK PAK4 PAPOLG PFKL PIAS4 PIP4K2B PIP5K1B PRKAG1 PRPS1 RAB3GAP1 RIMKLA SP110 SPTBN4 TMEM165 TSSK4 VDR VEGFA ZBTB20 ZCRB1 ZNF25 ZNF662 ZNF664 ZNF76
Column: 12864_2024_10508_MOESM4_ESM.xlsx-Sheet1-Unnamed_739

Genes (39): ATP6V1E1 DTX1 FOXA3 GUCA1A HEXIM2 HOXC10 KIT LIPI MAP2K3 MAP3K8 MGME1 MKNK2 MKRN1 MTHFD1L NEK2 NFAT5 NME1 PAK5 PAPSS1 PFKM PIF1 PIP4K2C PIP5K1C PRKAG2 PSKH1 RAB3GAP2 RIOK1 SP2 SRP19 TMEM175 TSSK6 VEGFC VEZF1 ZBTB26 ZMAT5 ZNF260 ZNF664 ZNF667 ZNF786
Column: 12864_2024_10508_MOESM4_ESM.xlsx-Sheet1-Unnamed_740

Genes (39): BAX DTX3L FOXC2 HOXC13 HSP90AB1 HTR2B KMT2A LITAF MAP2K4 MAP3K9 MIER1 MKRN3 MLH1 MTIF2 NEK3 NFYC NME2 PAK6 PAPSS2 PFKP PIN4 PIP5KL1 PKD2 PRKAG3 PSMC1 RAB3IL1 RIOK2 SP3 SRPRA TMEM266 TUT1 VEGFD VRTN ZBTB3 ZNF263 ZNF593 ZNF667 ZNF668 ZNF821
Column: 12864_2024_10508_MOESM4_ESM.xlsx-Sheet1-Unnamed_741

Genes (37): BEST2 CDC50B DTX4 FOXJ2 HOXC8 HTR2B KMT2B LMCD1 MAP2K5 MAP4K2 MINDY2 MLKL MTOR NEK5 NKX2-1 NME4 PAN3 PARS2 PGK1 PITX1 PKD2L1 PKDCC PRKAR1A PSMC2 RABEP1 RIOK3 SP4 SRRT ULK3 VIP VSX2 ZBTB33 ZNF276 ZNF668 ZNF683 ZNF853 ZNFX1
Column: 12864_2024_10508_MOESM4_ESM.xlsx-Sheet1-Unnamed_742

Genes (39): CACNA1G DUS2 FOXK2 HOXD11 HYAL2 IFNB1 KMT2C LMLN MAP2K6 MAP4K3 MINDY3 MMD2 MORC2 MTPAP NEK6 NKX3-1 NME6 PANK1 PBK PGK2 PITX2 PKMYT1 PLA2G6 PRKAR1B PSMC6 RABEP2 RIPK1 SP5 SSRP1 TMEM37 VPS35 WBP2 WNK1 ZBTB34 ZNF277 ZNF683 ZNF704 ZSCAN10 ZSWIM4
Column: 12864_2024_10508_MOESM4_ESM.xlsx-Sheet1-Unnamed_743

Genes (37): CACNB3 DUS4L FOXS1 HOXD13 ITGB1BP1 KMT2E LMO1 MAP3K1 MAP4K4 MINDY4 MNAT1 MRAS MTRR NEK7 NKX6-2 NME7 PANK3 PC PGS1 PKN2 PKNOX1 PLEK PRKAR2A PSTK RABGAP1 RIPK2 SP6 STAB1 TMEM38A VTCN1 WDR77 ZBTB37 ZNF280C ZNF704 ZNF711 ZSCAN25 ZSWIM8
Column: 12864_2024_10508_MOESM4_ESM.xlsx-Sheet1-Unnamed_744

Genes (36): CACNG6 DNAI4 DUT GATA1 HSF1 ITIH1 KMT5B LMO2 MAP3K11 MAP4K5 MINPP1 MOB1A MSH2 MUSK NEK8 NMNAT1 NPAS1 PANK4 PCCA PHKG2 PKN3 PKNOX2 PLPP4 PRKAR2B PTK2 RABGAP1L RIPK4 SP7 STRN TMEM38B WIZ ZBTB38 ZNF280D ZNF711 ZNF713 ZSCAN30
Column: 12864_2024_10508_MOESM4_ESM.xlsx-Sheet1-Unnamed_745

Genes (36): CHRNA2 DYNC1LI1 GFI1B HSF5 IFNK ITIH3 L3MBTL2 LMO3 MAP3K13 MAPK1 MIPEP MOB3A MSH3 MYH1 NEK9 NMNAT3 NR1I3 PAPOLA PCK1 PI4K2A PLAG1 PLK2 PLXNA2 PRKCA PTK7 RABGEF1 ROCK1 SP9 STRN3 TMEM63A WFIKKN2 WT1 ZBTB43 ZNF281 ZNF713 ZNF75D
Column: 12864_2024_10508_MOESM4_ESM.xlsx-Sheet1-Unnamed_746

Genes (35): CHRNA3 DYNC1LI2 GMEB1 ITIH4 JUNB L3MBTL3 LMO4 MAP3K14 MAPK10 MLH1 MOCOS MSH6 MYH11 NEURL1 NMUR2 NR2E1 PAPOLG PCK2 PI4K2B PLAGL1 PLK3 PM20D2 PRKCB PTPA RAC2 ROCK2 SPDEF STRN4 TMEM63B WIF1 XPA ZBTB46 ZNF287 ZNF75D ZNF764
Column: 12864_2024_10508_MOESM4_ESM.xlsx-Sheet1-Unnamed_747

Genes (36): CHRNB2 DYNC2H1 HAND1 IL12A KLF1 LACC1 LAMTOR1 LMO7 MAP3K15 MAPK15 MME MOCS2 MSTN MYH14 NEURL1B NNT NR2F1 PAPSS1 PDE10A PIF1 PLXNA1 PML PMS1 PRKCD PYGL RACGAP1 ROR1 SPI1 TAGLN TMEM63C WIPI1 XRCC6 ZBTB47 ZNF317 ZNF764 ZNF770
Column: 12864_2024_10508_MOESM4_ESM.xlsx-Sheet1-Unnamed_748

Genes (36): CLCA1 DYRK1A HES2 IL17F LACTB2 LAMTOR2 LHX8 LMX1A MAP3K19 MAPK3 MMEL1 MPST MTG1 MYH15 NEURL2 NOS1 NR2F6 PAPSS2 PDE11A PIK3C2A PLXNA2 PMS2 PNP PRKCE QRSL1 RACK1 ROR2 SPIC TAPBP TOMM20 WNT1 XRN2 ZBTB49 ZNF335 ZNF770 ZNF771
Column: 12864_2024_10508_MOESM4_ESM.xlsx-Sheet1-Unnamed_749

Genes (35): CLCA2 DYRK1B HES3 IL2 LANCL1 LCK LMX1B MAP3K2 MAPK4 MMP11 MRM3 MTG2 MYH2 NEURL3 NOS2 NRL PARS2 PDE2A PIK3C2B PLXNA4 PNN PON1 PRKCH RAD17 RALA ROS1 SPZ1 TELO2 TOMM20L WNT10A YAP1 ZBTB5 ZNF33B ZNF771 ZNF777
Column: 12864_2024_10508_MOESM4_ESM.xlsx-Sheet1-Unnamed_750

Genes (35): CLCC1 DYRK2 HES7 IL21 LAP3 LLGL1 LNPEP MAP3K20 MAPK6 MMP13 MSL2 MTHFD1 MYH7 NFX1 NPR1 OVOL1 PBK PDE4B PIK3C2G PLXNB1 POGK PON2 PRKDC RAD50 RALB RPS6KA1 SRA1 TERF2 TPCN1 WNT11 YBX3 ZBTB6 ZNF366 ZNF777 ZNF782
Column: 12864_2024_10508_MOESM4_ESM.xlsx-Sheet1-Unnamed_751

Genes (34): CLIC1 DYRK3 HIF3A IL5 LASP1 LNPK MAP3K21 MAPK7 MMP15 MSL3 MTHFD1L MYH7B NHLRC3 NPR2 PATZ1 PC PDE4D PIK3C3 PLXNB3 POLA1 PON3 PRKG2 RAD51 RALBP1 RPS6KA2 SREBF2 TIMM50 TPCN2 WNT16 YY1 ZBTB7A ZNF367 ZNF782 ZNF79
Column: 12864_2024_10508_MOESM4_ESM.xlsx-Sheet1-Unnamed_752

Genes (34): CNGA4 DYRK4 HNF4A INHA LCP1 LNX1 MAP3K3 MAPK8 MMP16 MTAP MTIF2 MYH9 NIM1K NRK PCCA PDE6H PHOX2A PIK3CA PLXNC1 POLA2 POU3F2 PRKN RAD51B RALGAPA1 RPS6KA3 SS18 TMEM147 TRPA1 WNT2 ZBTB10 ZBTB7C ZNF385D ZNF79 ZNF792
Column: 12864_2024_10508_MOESM4_ESM.xlsx-Sheet1-Unnamed_753

Genes (34): CPLX3 DYSF HOXA11 INHBC LDLR LNX2 MAP3K4 MAPK9 MMP17 MTFMT MTOR MYLK NKTR NSF PCK1 PDGFRA PIK3CB PITX3 PMS1 POLB POU3F3 PRKRIP1 RAD51D RALGAPA2 RPS6KA4 SS18L1 TRPC1 TSPAN4 WNT2B ZBTB11 ZBTB8A ZNF408 ZNF792 ZNF81
Column: 12864_2024_10508_MOESM4_ESM.xlsx-Sheet1-Unnamed_754

Genes (33): DDX23 DYTN HOXA4 ITGB1BP1 LECT2 MAP3K7 MAPKAP1 MMP19 MTOR MTPAP MYLK2 NLK NT5C2 PCK2 PDGFRB PIK3CD PLSCR1 PMS2 POLD2 PPCDC PRMT8 RAD54B RALGAPB RPS6KA5 SS18L2 TRPC3 TSSK1B WNT3 ZBTB16 ZC3H8 ZNF41 ZNF81 ZNF84
Column: 12864_2024_10508_MOESM4_ESM.xlsx-Sheet1-Unnamed_755

Genes (34): DIRAS1 DZIP1 HOXA7 LAMTOR1 LFNG MAFG MAP3K8 MAPKAPK2 MMP2 MTPAP MTRR MYLK4 NLN NTRK1 PDE10A PDIK1L PIK3CG PMVK POLDIP2 PPARG PPFIBP2 PRR5L RAD54L RALGPS1 RPS6KA6 SSBP3 TRPC4 TSSK4 WNT4 ZBTB18 ZCCHC3 ZNF410 ZNF84 ZSCAN20
Column: 12864_2024_10508_MOESM4_ESM.xlsx-Sheet1-Unnamed_756

Genes (34): DZIP1L GABRA5 HOXB3 LAMTOR2 LHX1 MAP3K9 MARK1 MED8 MMP20 MTR MUSK MYO10 NMT1 NTRK2 PDE11A PDK2 PIK3R4 PNCK POLE4 PPM1H PRTN3 RALGPS2 RAPGEF4 RARG RPS6KB1 ST18 TRPC5 TSSK6 WNT5A ZBTB2 ZEB1 ZNF423 ZSCAN20 ZSCAN29
Column: 12864_2024_10508_MOESM4_ESM.xlsx-Sheet1-Unnamed_757

Genes (34): ACTN4 DZIP3 GJA1 HOXB7 LCK LHX2 MAP4K2 MARK2 MEIS3 MMP24 MUL1 MYH1 MYO16 NMT2 NTRK3 PDE2A PDK3 PIKFYVE PNPLA3 POLG PRDM6 PSAP RANBP3 RARS2 RELB RPS6KB2 STAT1 TRPC6 TULP1 WNT5B ZBTB20 ZFAT ZNF438 ZSCAN29
Column: 12864_2024_10508_MOESM4_ESM.xlsx-Sheet1-Unnamed_758

Genes (35): ACTN4 ASCL4 EBF1 GJA9 HOXC10 LHX4 LIF LRRC43 MAP4K3 MARK4 MEOX2 MMP25 MUSK MYH11 MYO19 NPEPL1 NUAK1 PDE4B PDK4 PIM2 POLI POPDC2 PRDX1 PSEN1 RANBP3L RBKS RFX1 RPS6KC1 STAT3 TRPC7 UNG WNT6 ZBTB21 ZFHX2 ZNF445
Column: 12864_2024_10508_MOESM4_ESM.xlsx-Sheet1-Unnamed_759

Genes (35): ASCL4 ATF2 EBF2 GJB4 HOXC12 LHX5 LLGL1 LTC4S MAP4K4 MAST1 MMP27 MNT MYCBP2 MYH14 MYO1A NPEPPS NUAK2 PDE4D PDPK1 PIM3 POLL POR PRDX3 PSENEN RANGAP1 RECQL5 RPS6KL1 SCRT1 STAT4 TRPM1 USF1 WNT7A ZBTB26 ZFHX3 ZNF449
Column: 12864_2024_10508_MOESM4_ESM.xlsx-Sheet1-Unnamed_760

Genes (34): ATF2 ATMIN EBF3 GJC1 HOXC13 LHX6 MADD MAP4K5 MAST2 MMP28 MXD3 MYH15 MYLIP MYO1B NPR1 NUBP1 PDE6H PDXK PIP4K2A POLM PPIP5K1 PRDX4 PSMD1 RAP1GAP RFC1 RRM1 SHOX2 STAT5A TRPM2 USH1C WNT7B ZBTB3 ZFP1 ZNF467
Column: 12864_2024_10508_MOESM4_ESM.xlsx-Sheet1-Unnamed_761

Genes (34): ATMIN ATOH7 EBF4 GJC2 HOXC6 LHX9 MAP2K1 MAPK1 MAST3 MMP7 MYH2 MYLK MYO1C NEUROD4 NPR2 NUBPL PDGFRA PEAK1 PIP4K2B POLN PPIP5K2 PRDX6 PSPN RAP1GAP2 RFC2 RTCA SOX4 STAT5B TRPM3 VHL WNT8A ZBTB33 ZFP14 ZNF483
Column: 12864_2024_10508_MOESM4_ESM.xlsx-Sheet1-Unnamed_762

Genes (35): ATOH7 BCL6B ECE1 GRIK5 HOXC8 LIAS LTB MAP3K12 MAPK10 MASTL MMP8 MYH7 MYLK2 MYO1D NFAT5 NRDC NVL PDGFRB PFKFB1 PIP4K2C POLR1A PRF1 PRKAA2 PTGS2 RAP1GDS1 RFC4 RUNX1 SP1 STOX1 TRPM6 VPS28 WNT8B ZBTB34 ZFP37 ZNF484
Column: 12864_2024_10508_MOESM4_ESM.xlsx-Sheet1-Unnamed_763

Genes (35): BCL6B BRF2 ECEL1 GRIN2C HOXD11 LIG3 LTC4S MAPK15 MAT1A MMP9 MTCP1 MYH7B MYLK4 MYO1E NFYC NRIP2 OAS2 PDIK1L PFKFB2 PIP5K1A POLR1B PRKACA PRKD1 PTN RAP2C RFC5 RUNX2 SREBF1 STOX2 TRPM7 VPS4A WNT9A ZBTB37 ZFP62 ZNF496
Column: 12864_2024_10508_MOESM4_ESM.xlsx-Sheet1-Unnamed_764

Genes (35): BRF2 CALCOCO1 EDEM2 GRIN3B HOXD12 LIMCH1 MADD MAPK3 MAT2A MOGS MYH9 MYO1G MYO3B NKX2-1 NKX3-1 NRK OBSCN PDK2 PFKFB3 PIP5K1B POLR1E PRKACB PRKN PTPA RAPGEF1 RFK RUNX3 STAT6 SUB1 TRPM8 WASF1 WNT9B ZBTB38 ZFP92 ZNF510
Column: 12864_2024_10508_MOESM4_ESM.xlsx-Sheet1-Unnamed_765

Genes (35): CALCOCO1 CBX4 DNAI3 EDEM3 HOXD13 ITPR3 LIMD1 MAP2K1 MAPK4 MCCC1 MORC2 MYLK MYO1H N4BP2 NKX3-1 NOXO1 NRP1 OLA1 PDK3 PFKFB4 PIP5K1C POLR2B PRKAG1 PRMT5 PTPN1 RAPGEF2 RHOBTB3 RUVBL1 SUPT20H TBR1 TRPV1 XCL1 ZBTB43 ZIC2 ZNF513
Column: 12864_2024_10508_MOESM4_ESM.xlsx-Sheet1-Unnamed_766

Genes (35): CBX4 CC2D1A EDIL3 HEMK2 HSF1 KCNIP2 LIMS1 MAP3K12 MAPK6 MCM2 MORC3 MYLK2 MYO3B NKX6-2 NRP2 OAZ3 OPA1 PDK4 PFKL PIP5KL1 POLR2E PRKAG2 PRMT8 PTPN11 RAPGEF3 RIMKLA RYK SUPT3H TBX1 TRPV2 WRAP53 YES1 ZBTB46 ZIC3 ZNF516
Column: 12864_2024_10508_MOESM4_ESM.xlsx-Sheet1-Unnamed_767

Genes (35): CC2D1A CDX2 EEA1 HSF5 KCNJ10 LIMS2 MAPK7 MCM3 METRNL MORC4 MYLK4 MYO5A NAA11 NPAS1 NSD1 ORC1 PCOLCE PDPK1 PFKM PKDCC POLR2H PRKAG3 PRNP PTPN14 RAPGEF4 RIOK1 SARS2 SUPT7L TBX2 TRPV3 XPO5 ZBTB47 ZIC5 ZNF518A ZNRF3
Column: 12864_2024_10508_MOESM4_ESM.xlsx-Sheet1-Unnamed_768

Genes (35): CDX2 CEBPE EEF2 JUNB KCNJ13 LIN28A MAPK8 MCM4 MLN MPG MYO10 MYO5B NAA16 NR1I3 NSD2 P2RX1 PCP2 PDXK PFKP PKMYT1 POLR2J PRKAR1A PRPF19 PTPN22 RAPGEF5 RIOK2 SBK1 TADA1 TBX6 TRPV4 ZBTB49 ZKSCAN5 ZNF518B ZNF593 ZP3
Column: 12864_2024_10508_MOESM4_ESM.xlsx-Sheet1-Unnamed_769

Genes (35): CEBPE CREB3 EEFSEC KCNK17 KLF1 LIN28B MAPK9 MCM6 MPPE1 MTCP1 MYO16 MYO5C NAA20 NR2E1 NSD3 P2RX3 PEAK1 PGK1 PIK3R6 PKN2 POLR3A PRKAR1B PRPF3 PTPN23 RAPGEF6 RIOK3 SCYL2 TADA2A TCF7 TSPO2 ZBTB5 ZKSCAN7 ZNF521 ZNF598 ZPR1
Column: 12864_2024_10508_MOESM4_ESM.xlsx-Sheet1-Unnamed_770

Genes (35): ADA2 CLXN CREB3 CREB3L4 KCNK4 LHX8 LIPC MAPKAPK2 MCM8 MPPED1 MYO19 MYO6 NAA25 NKX3-1 NR2F1 NSMCE1 P2RX4 PFKFB1 PGK2 PKN3 PLEKHG2 POLR3H PRKAR2A PRPF6 PTPN3 RAPGEFL1 RIPK1 SCYL3 TADA2B TEAD3 TSPOAP1 ZBTB6 ZMYND11 ZNF536 ZNHIT1
Column: 12864_2024_10508_MOESM4_ESM.xlsx-Sheet1-Unnamed_771

Genes (33): AKAP5 CREB3L4 DEAF1 EFCAB11 KCNK7 LIPG MARK1 MCM9 MPPED2 MYO1A MYO7A NAA30 NOXO1 NR2F6 NSMCE2 P2RX5 PFKFB2 PGS1 PLK2 POT1 PPP1R12C PRKAR2B PRPH2 PTPRJ RARRES1 RIPK2 SEPHS1 TAF15 TFAP4 TTYH2 ZBTB7A ZNF112 ZNF554
Column: 12864_2024_10508_MOESM4_ESM.xlsx-Sheet1-Unnamed_772

Genes (33): ANGPTL6 DEAF1 E2F1 EFCAB14 KCNN1 LIPH MARK2 MCMDC2 MRAS MYO1B MYO7B NAA35 NRL NRTN NTMT1 P2RX6 PFKFB3 PHKG2 PLK3 POU1F1 PPP1R42 PRKCA PRPS1 PTPRK RASA1 RIPK4 SGK1 TAF9 TFDP1 TTYH3 ZBTB7C ZNF12 ZNF566
Column: 12864_2024_10508_MOESM4_ESM.xlsx-Sheet1-Unnamed_773

Genes (33): ANGPTL7 DRC8 E2F1 E2F8 KCNQ4 LIPI MARK4 MELK MRE11 MYO1C MYO9A NAA40 NTF4 NTRK1 OVOL1 P2RX7 PFKFB4 PI4K2A PLXNA1 POU2AF1 PPP2R1A PRKCB PRPSAP1 PTPRN RASA2 ROCK1 SGK2 TAL1 THAP11 TUSC3 ZBTB8A ZNF140 ZNF567
Column: 12864_2024_10508_MOESM4_ESM.xlsx-Sheet1-Unnamed_774

Genes (33): ANKRA2 E2F8 EFCAB3 EGR2 KCNS1 LITAF MAST1 MERTK MRPL44 MYO1D MYO9B NAA50 NTRK2 OSM PAICS PATZ1 PFKL PI4K2B PLXNA2 POU2F1 PPP4R3B PRKCD PRTG PTPRR RASA4B ROCK2 SHPRH TBL1XR1 TWIST1 UCP2 ZC3H8 ZNF146 ZNF568
Column: 12864_2024_10508_MOESM4_ESM.xlsx-Sheet1-Unnamed_775

Genes (33): AP2A1 EFCAB5 EGR2 EHMT2 KCNS2 LMCD1 MAST2 MET MSH2 MYO1E N4BP2 NAA60 NTRK3 PAK2 PCOLCE PFKM PHOX2A PIF1 PLXNA4 POU2F3 PPP6R1 PRKCE PSAP PTPRT RASAL1 ROR1 SIK1 TBX10 UCP3 USF1 ZEB1 ZNF148 ZNF572
Column: 12864_2024_10508_MOESM4_ESM.xlsx-Sheet1-Unnamed_776

Genes (33): APLP1 EFCAB7 EHMT2 ELK4 LETM1 LMLN MAST3 MFHAS1 MTG1 MYO1G NADSYN1 NAGK NUAK1 PAK3 PCP2 PFKP PIK3C2A PITX3 PLXNB1 POU3F1 PRDX5 PRKCH PSAT1 PZP RASAL2 ROR2 SIK3 TBX15 UNC80 USF2 ZFAT ZNF174 ZNF577
Column: 12864_2024_10508_MOESM4_ESM.xlsx-Sheet1-Unnamed_777

Genes (32): APOA2 EFCAB9 ELK4 ELL3 LMO1 MASTL MFN1 MTG2 MYO1H NAGS NARS2 NUAK2 PAK4 PGK1 PIK3C2B PLEKHG2 PLXNB3 POU3F2 PRKCI PRKRA PSMC6 RAB11FIP1 RARG RASAL3 ROS1 SLC22A4 TBX18 VDAC3 ZBTB1 ZFHX2 ZNF182 ZNF583
Column: 12864_2024_10508_MOESM4_ESM.xlsx-Sheet1-Unnamed_778

Genes (34): ARHGEF1 EFCC1 ELL3 ESRRA LMO2 LRRC8E MADD MAT1A MFN2 MTHFD1 MYO3B NAMPT NAV2 NUDT16 PAK5 PGK2 PIK3C2G PLXNC1 POU3F3 PPP4R3B PRKCQ PSMD7 PSME4 RAB11FIP2 RASGEF1A RBL1 RPS6KA1 SLC22A5 TBX19 XKR8 ZBTB14 ZFHX3 ZNF189 ZNF629
Column: 12864_2024_10508_MOESM4_ESM.xlsx-Sheet1-Unnamed_779

Paper: PMC11167949 (part 17 of 24)
